Paper: PMC5671567
Source: Rummagene, which extracts columns of genes from supplementary tables. Genes are given as human symbols even where the study used another organism, and not in the table's order.

Column: DataSheet1.XLSX-Tabelle1-Gene
Caption: to 50% and with an identifier in the dbSNP database (https://www.ncbi.nlm.nih.gov/projects/SNP/). The sample (see **Supplementary File**)  Click here for additional data file
Genes (707): REDIC1, TMEM266, TRMT44, CTDSPL, C2orf42, BROX, FAM163A, SPMIP10, FERMT1, PALMD, TSEN15, MRNIP, IGF2, NDUFAF5, FAM186B, TAMM41, TMEM74B, CIART, TRAF3IP2, TIGAR, PIEZO2, C19orf47, APMAP, GCFC2, MYDGF, CTNNBL1, TMEM60, SPATA32, SMIM3, DRC1, GASK1A, MSANTD1, SLC39A11, CHCHD5, C19orf18, CIMAP1D, PRXL2C, PCARE, ENKD1, CARNMT1, TMEM204, NXPE4, LY6G5B, DISP2, SWT1, FAHD1, IBA57, INTS14, FAM216A, INTS7, DIPK2A, LSMEM2, TTI2, ARK2N, ATAD5, NOA1, CCDC50, C2orf78, FRA10AC1, DCAF16, R3HCC1L, C3orf70, C1orf87, FMNL1, ERICH5, CCSAP, SLC35D4, ABHD17A, METTL1, SSMEM1, NPVF, NMNAT2, RETREG2, RLIG1, CNOT11, NOP14, CIMIP7, DEFB126, TEX55, KCNC4, UBTFL1, INTS10, SMIM7, KIF16B, CFAP418, CEP15, FAM114A2, FAM53C, PROB1, PRELID3A, C5orf52, AP1AR, RRM2, TCTN2, MVB12B, FNBP1L, GLMP, SPSB3, ANXA2R, NADK2, IFI44L, IFT25, PATE2, TMEM263, C18orf21, ZC3H11D, MIEN1, SPTLC3, KATNBL1, TEX35, SMIM19, TYW5, SERINC5, SAXO5, C11orf42, IPPK, FAM228A, SORL1, RBM43, RTEL1, MRPS18B, C3orf22, RASSF7, SLC35F6, TXNDC15, TASP1, NDUFAF6, TMEM11, C3orf49, PPP1R17, FAM171A1, KLHL36, C19orf44, GLOD4, C3orf52, UNKL, URI1, TTC39C, TMEM183A, DEMA1, C4orf36, TASOR2, NPRL3, TPGS1, MPLKIP, C8orf33, THEMIS2, CCDC102B, C1orf94, WDR46, EFCAB12, EML4, HMCES, FAAP24, REEP5, EMC8, NREP, DYNAP, UCMA, MOB3B, C3orf80, RBCK1, SWSAP1, SAMD9L, RAMAC, ERGIC3, KANSL2, CHTOP, KCTD1, C5orf46, PLET1, C18orf32, PPP6R3, ORAI2, BRSK2, CPLANE1, XKR6, SHISA4, CSRNP2, CIMIP2C, C1orf74, PPDPFL, LY6G6D, SMG6, PARP16, PSORS1C2, SINHCAF, ZFHX3, RHNO1, CLDN3, TERB2, RELL2, MYG1, RPP25L, DBNDD2, KPLCE, INSYN2B, CMSS1, ARID1A, TRAPPC13, SMG7, CPLANE2, SVEP1, TPX2, MKRN2OS, COL8A1, CLDND1, SHCBP1L, RMC1, LMAN2, SPRING1, S1PR3, C5orf58, C8orf34, NICOL1, MINDY4B, FAM167B, CIMIP6, ERLIN2, BBS12, ATP6V0E2, C11orf21, PACC1, EDEM3, CDC123, CFAP90, PGBDF, SLC44A4, SUGCT, SPMIP4, TCEANC2, PLGRKT, TPGS2, EHMT2, SMIM15, RTP5, CIMAP3, FZD5, RHCG, CCDC185, C4orf17, CBARP, TMEM245, MGARP, C15orf40, SYNE4, MMADHC, PABIR1, FAM234A, GREB1L, YTHDF1, LY6G5C, COA5, DRC7, C2orf81, C5orf15, ATRAID, FNDC9, PRPF6, NDNF, CIMIP5, FAM162A, VXN, TEFM, PIK3R6, CFAP299, VMA12, C7orf33, CSTPP1, MTMR14, ERP27, TSHZ2, NDUFAF3, MRPL46, PPP1R35, STOX1, FDCSP, SZT2, ZNF428, NRIP3, SMIM23, TMEM258, EDEM2, TMEM240, TRIM66, MYRFL, LDLRAD4, BRAT1, C4orf50, CYREN, LTAP1, ARB2A, ELP4, HENMT1, KIF24, C2orf80, NAA25, C19orf25, CASS4, PYROXD2, POC5, PIF1, SKA1, FAM107B, RMP64, CCZ1B, PARP11, C3orf62, CHLSN, COA1, WDPCP, TMED3, TRIR, UNC80, PHAF1, KXD1, C11orf24, KNDC1, METTL25, MPPED1, SLC66A3, RSRP1, LDAH, GAREM1, ECRG4, ZBED8, FAM194C, C2orf69, ZC3HAV1L, ZC3H4, APLF, PSORS1C1, NTMT1, IL33, NPAP1, CATSPERG, PRMT2IP, INTS15, ELP6, IGIP, TMEM234, ZNF804A, NLRP3, MCU, C2orf76, COXFA4L3, GIPC1, IL1RAP, KPRP, FAM241B, POMGNT2, ESF1, RESF1, WDCP, C2orf66, VPS9D1, SIMC1, PEAK3, NIBAN1, JPT2, ANO2, PARPBP, TMEM59, C12orf43, SPMIP6, INTS13, COMMD1, TEX44, YAE1, C2orf68, MAB21L4, BACC1, C1orf53, ZGRF1, C4orf46, KIZ, RD3, NSMCE2, MISP, TUSC2, C5orf22, ANKRD33, SPMIP2, PRR23E, KNSTRN, FAM222A, CMC1, SLC35H1, ASZ1, C5orf63, CNST, C16orf46, RNF213, NOPCHAP1, TPM1, KIAA0825, DAGLA, SDE2, COMMD3, STPG2, SNORC, TTLL11, ABITRAM, MYRF, FAM120A, BMERB1, ODR4, RFTN2, HID1, C5orf47, GID8, TMEM242, PP2D1, FAM131A, FAM13B, SLC30A9, CHCHD2, SLC16A9, CCDC154, TRMT1L, CHMP1B, TICRR, COQ9, RTF2, CCNY, ANKUB1, MRO, MKX, ZCCHC2, EMC7, IMP3, TIMMDC1, PTGES2, CRNN, STPG4, NAPEPLD, ERP29, SPX, TMA16, UQCC1, EID1, BRK1, NUP205, C19orf12, OTUD7A, MAP1S, C5orf24, TMEM248, M1AP, CABS1, CFAP91, ELL, FERRY3, MRGBP, FAM193A, REEP4, STUM, ARL14EP, TTC39A, KIAA1549L, CNTLN, ERICH6, CLHC1, GARIN5B, RBFA, CRCT1, PRXL2B, C7orf25, C19orf33, HAUS2, UFSP2, ANO3, TMUB1, LMF1, CCDC174, CATSPERZ, JAKMIP3, EVA1B, PRR35, DNAH14, RPAP2, INTS3, FBXL16, MRTO4, IFT52, DHX35, AAR2, METTL26, RBMS1, POGLUT1, XXYLT1, NPL, MYOZ2, SMIM14, KCTD11, COA6, CMYA5, UQCC5, TMEM51, SMIM20, DCANP1, SMOX, CFAP61, AKAIN1, MORN5, SMCO1, ZBED11, SNRNP25, DNHD1, METTL25B, CACFD1, PSMG3, FAM227B, MRPL33, C2orf15, GID4, MTMR9, GASK1B, MSANTD3, ENTREP3, FOXL2NB, CNRIP1, DOK7, MTURN, CCHCR1, INO80C, C1orf50, MFF, NDUFAF7, TOMM40, TMEM267, TRAPPC11, DZANK1, TMEM259, C6orf47, C12orf42, NOM1, WBP1L, CCER1, TTYH2, LYRM7, SPEF1, CEP76, CCDC178, CDC26, PTX4, WDR62, C19orf38, HPF1, NPR3, MB21D2, GGCT, CFAP96, SUCO, CDIP1, C8orf48, TRABD2A, GPSM3, ILDR2, CACUL1, ZFP57, NSL1, CDIN1, AP5S1, LRRC71, TBATA, CREBRF, SPTSSB, HAUS3, COLGALT2, CDC73, MIMS1, AKAP19, TDRP, REEP1, ABHD12, C3orf18, ADPRM, FAM241A, RPUSD2, EOGT, FGFBP3, PRR30, CYSTM1, SPMIP9, SYNDIG1, PRICKLE4, MPPED2, CCM2, INKA1, SETD9, TMEM230, CASD1, CRACDL, RIPOR2, PTRHD1, ERLEC1, SRARP, ZDHHC1, MACIR, CEP19, CFAP20DC, LLPH, AKNAD1, C1orf35, MEGF8, TP53TG5, TCAIM, TRAPPC14, ODAPH, KANSL1L, KDM3B, RHBDF1, PVRIG, TOPAZ1, PANK2, BEND7, SEL1L2, MRPS22, FANCD2OS, MISO1, R3HDM4, FAAP20, MCMDC2, PACRGL, VWA7, TRIM31, SEPTIN4, EFCC1, OSGIN2, SELENOH, GLIPR2, ABHD18, C9orf43, ZNF99, MEMO1, PRR27, AIDA, IZUMO2, SOWAHC, SAMD9, ZBED8L, CDH22, CAMKMT, NOL8, C4orf51, GET4, THUMPD2, NTAQ1, C1orf52, KIF1A, SCAMP3, REEP6, ADAMTS13, CYTL1, C1orf56, SPMIP3, SOFU1, DSEL, FAM219B, TMEM243, TMEM59L, C4orf33, LIX1, HHATL, EQTN, CTTNBP2, C5orf34, C1orf21, EMSY, C1orf54, LMBR1, CACTIN, ATG101, C9orf40, TASOR, FAXDC2, CSF3, EGLN1, MALSU1, LSM14B, TSLIG2, PAQR8, SLC10A7, RIMOC1, MFSD12, SSUH2, ADO, CDK5RAP1, UTP6, PROSER2, GAPT, CATIP, PGCKA1, LSM2, NTPCR, IZUMO4, RAB5IF, FAM221A, ADISSP, CEP55, CFAP210, SPATA31H1, CFAP161, C3orf38, PRADC1, USP54
